Gene lists read by software from the paper's tables and supplementary files (Rummagene). Names were converted to human gene symbols, whatever the organism studied; row order is not kept.

Genes (14): AKAP9, ALMS1, APOB, CACNA1C, CASQ2, COL3A1, CRYAB, DES, DSG2, FBN1, ILK, MYLK, RBM20, TTN
Column: MGG3-6-288-s001.docx-0-Gene
Caption: San Diego, USA; 174 genes. The identified variants including DES‐p.Q165_A174delinsAS were listed in Table **S1**  Click here for additional data file

Paper: PMC5902401
